Paper: PMC6371769
Gene lists read by software from the paper's tables and supplementary files (Rummagene). Names were converted to human gene symbols, whatever the organism studied; row order is not kept.

Column: Table_2.xlsx-Sheet1-Unnamed_1
Caption: the PCFs. A total of 52 alpaca genes successfully mapped to 26 camel PCFs (**Supplementary Table S2**)  Alpaca genes mapped in dromedary camel PCFs  Click here for additional data file
Genes (52): ADRA1A, AP2B1, ATP6V1C1, BRCA2, BUB1, CCT6A, CD101, CD109, CRCP, CSTF2T, DAD1, DDX52, DHCR24, DSCC1, DYRK1A, ESRP1, EXO1, FDFT1, FGF5, FGFR2, FTL, GDF15, GRINA, HBP1, HEYL, HUWE1, IKZF3, IL18RAP, KIT, LAMC1, LBR, LHX8, LMO3, LPGAT1, MITF, NCBP1, OPTN, PAX3, RB1, RDH10, SAFB, SCP2, SF1, SLC35F1, TGFBR3, TLR2, TTC13, UBE2K, USF1, WT1, WWC3, ZFPM2
